Paper: PMC11109619
Gene lists read by software from the paper's tables and supplementary files (Rummagene). Names were converted to human gene symbols, whatever the organism studied; row order is not kept.

Column: ADVS-11-2308031.nxml-Table_1-Gene
Genes (6): IDO1, GAPDH, SEMA4D, IRF1, STAT3, CCL5
